Paper: PMC3977804
Gene lists read by software from the paper's tables and supplementary files (Rummagene). Names were converted to human gene symbols, whatever the organism studied; row order is not kept.

Column: ijo-44-04-1365.nxml--Symbol
Caption: cells (Table V). Conversely, 31 genes showed higher expression in LCC9 than MCF-7 cells (**Table VI**)  Genes with higher expression in LCC9 endocrine-resistant vs. MCF-7 endocrine-sensitive breast cancer cellsABCB1ADAM23BIRC5BRCA1BRCA2CCNA1CDH13CDK2CDKN1CCDKN2ACST6ESR2GLI1GSTP1HIC1IGF1IL6KRT5MAPK1MMP2MMP9MYCPGRPRDM2PTENRASSF1SERPINE1SFRP1TWIST1VEGFAXBP1
Genes (31): ABCB1, ADAM23, BIRC5, BRCA1, BRCA2, CCNA1, CDH13, CDK2, CDKN1C, CDKN2A, CST6, ESR2, GLI1, GSTP1, HIC1, IGF1, IL6, KRT5, MAPK1, MMP2, MMP9, MYC, PGR, PRDM2, PTEN, RASSF1, SERPINE1, SFRP1, TWIST1, VEGFA, XBP1
